Paper: PMC11491257
Source: Rummagene, which extracts columns of genes from supplementary tables. Genes are given as human symbols even where the study used another organism, and not in the table's order.

Column: crt-2024-100_S2_Table.pdf-0-Unnamed_1
Genes (45): ANKRD36 BSPRY C1orf198 CLDN4 CUEDC1 DCLK2 DGKH DIP2B DISC1 EMP1 GADD45B GLS GYPC H2AX HRAS KLF6 KLF7 LYST MICALL2 MT2A MTRFR NBPF20 NOTCH2 NOXA1 NPR3 NR6A1 ODAD1 PAK3 PARD6B PEX1 PRICKLE1 PYCARD RASA1 RASD2 RASGRP1 RHPN2 ROBO1 RORA SERTAD4 SLC24A3 SLC2A12 SLC39A10 SLC43A1 SLC45A4 SLC6A20

Column: crt-2024-100_S2_Table.pdf-1-STAG3L3
Genes (9): DYNLT2 NTAQ1 TMCC2 TRPS1 TYW5 UBE2W WDSUB1 ZHX2 ZNF469

Column: crt-2024-100_S7_Table.pdf-0-Gene
Genes (7): DGKH GADD45B KLF7 LYST NR6A1 PYCARD ROBO1
